Paper: PMC10204296 (part 1 of 2)
Gene lists read by software from the paper's tables and supplementary files (Rummagene). Names were converted to human gene symbols, whatever the organism studied; row order is not kept.

Column: 13578_2023_1034_MOESM18_ESM.xlsx-Table_S4-genesymbol
Caption: samples with spermatogenic dysfunction (JS < 10) were identified in the discovery set, and 2**18**  Additional file 18: Table S4. 111 intersected genes from immune genes ∩ DEGs ∩ blue/turquoise module genes
Genes (111): AGER, ANGPTL1, ANOS1, BCL10, BDNF, BRAF, CALCR, CCL13, CCL2, CCL20, CCL26, CD14, CD28, CLEC4M, CMTM1, COLEC12, CRLF1, CRLF3, CSRP1, CXCL8, CXCR5, EBI3, ELAVL1, EPPIN, ERAP2, FABP4, FGF14, FGFR3, GDF9, GNRH1, HAMP, HLA-DMB, HLA-DPB1, HSPA1L, HSPA2, IGF1, IKBKG, IL10RA, IL13, IL17RB, IL18, IL21R, IL32, IL33, IL5RA, IL6ST, IL7, IL9R, INHBA, INSR, IREB2, JAK1, KRAS, LAT, LECT2, LHCGR, MAPK8, MAPT, MARCO, MBL2, MDK, MR1, MSTN, NFATC2, NFKBIB, NFYA, NGF, NR2C2, OLR1, PDK1, PDYN, PLA2G2A, PLAU, PLXNA1, PLXNA4, PPP3CC, PPP3R2, PROK2, PSMD10, PSME1, RASGRP3, RBP1, RFXANK, RIGI, RNASEL, S100A8, S100P, S1PR2, SERPINA3, SHC1, SP1, SPP1, STAB2, STING1, SYK, TEC, TGFB2, TGFB3, TGFBR1, TGFBR3, TLR1, TLR7, TMPRSS6, TMSB10, TMSB4Y, TNFSF13B, TSLP, VAV3, VEGFB, VIPR1, VTN

Column: 13578_2023_1034_MOESM16_ESM.xlsx-Black-ZNF671
Caption: file 8: Figure S6C and genes in each module are shown in Additional file **16**  Additional file 16: Table S2. Gene lists of all modules identified by WGCNA
Genes (548): A1BG, ABCC12, ABCC3, ABCG4, ABCG8, ACKR5, ACSL6, ACTC1, ACTR6, ACY3, ADAMTS15, ADCK1, ADCY4, ADCY9, ADGRB1, ADGRG3, ADORA1, ADORA3, ADPRHL1, ADRB3, AGO4, AGTR2, AGXT, ALG1, ALOX5, ANKH, ANKRD40CL, ANXA8L1, AOC3, APOA4, APOC2, APOC4, AREL1, ARHGAP1, ARHGAP29, ARHGEF9, ARPP21, ARSA, ARSF, ARSK, ARSL, ART4, ASPHD2, ATF7, ATP2B3, ATP5MC1, AVP, AVPR2, AZGP1, B3GALNT1, B3GNT8, BAIAP2, BARX2, BIRC7, BLK, BMPR1B, BOC, BRD4, BRD7, BTNL2, BZW2, C14orf132, C1QTNF1, C8B, CA1, CA6, CACNA2D3, CACNA2D4, CACNB1, CACNG4, CADM3, CARD6, CASP8, CCDC102B, CCDC142, CCDC22, CCDC33, CCDC97, CCK, CCL16, CCL19, CCL24, CCRL2, CD1B, CD209, CD300C, CD3D, CD3E, CD6, CDA, CDC42EP1, CDC42SE2, CDCP2, CDK5R2, CDK5RAP1, CEACAM1, CEBPD, CEP104, CHRNA9, CISH, CLCF1, CLCN2, CLDN6, CLIP2, CNDP1, CNKSR2, COL14A1, COL3A1, COPG1, COTL1, CPEB4, CPNE6, CPXM1, CPZ, CREB3L3, CRYGA, CSH2, CSN2, CSPG4, CST4, CTF1, CTIF, CTNNA2, CUTA, CXXC4, CXorf38, CYP1A1, CYP1A2, CYP4A11, CYP8B1, DAB1, DCLK1, DDN, DDX59, DIO3, DLG4, DLL4, DLX5, DMXL2, DNAH2, DNAJB2, DNAJC18, DNAJC27, DNAJC9, DNASE2, DPAGT1, DRD2, DUOXA1, DYRK1B, E2F1, EDA, EFNB3, EFTUD2, EGR1, EGR3, EIF1AY, ELAPOR1, ELL2, ENTPD3, EPN3, ERCC2, ERG, ERN2, EVX1, EXOC3L4, EYA2, FADS2, FAM131B, FAM167A, FAM167B, FAM219A, FANCG, FEZF1, FEZF2, FGB, FGF21, FGF6, FMOD, FNTB, FOSB, FOXN1, FOXN2, FZD8, GABRA3, GALNT5, GC, GCM1, GCNT3, GDAP1L1, GDF6, GIT2, GJB7, GNAO1, GNAZ, GNG13, GNS, GPC3, GPR119, GPR132, GPR137B, GPR148, GPR21, GPR31, GPR68, GRAMD4, GRB7, GRID1, GRIN2A, GRIN3A, GTF2A1, GTF2IRD1, HAPLN4, HEG1, HFE, HIP1, HIVEP3, HMGA1, HMGCR, HOXA11, HOXB2, HOXB4, HOXC13, HOXD9, HS3ST5, HS6ST1, HSF4, HTR1D, HTR3A, HTR5A, HTR7, HYAL1, IFNA1, IL10, IL11RA, IL1RAPL1, IL22RA2, IMP4, IMPG2, INHBC, INKA2, INSM1, ITGB3, ITIH1, ITLN2, JAK3, JCHAIN, JMJD6, KCNA10, KCNA2, KCNA7, KCNB1, KCNF1, KCNH3, KCNJ11, KCNJ13, KCNK18, KERA, KIAA0408, KIAA0513, KIF12, KIR3DL2, KLK12, KLK6, KRT31, KRT35, KRT4, KRT82, KRT83, KRTAP1-5, KRTAP3-2, KRTAP9-2, LAD1, LDHD, LFNG, LIMK1, LIN28A, LMLN, LMO1, LMOD1, LOC100533997, LRFN5, LRG1, MAPK4, MARCHF2, MBOAT7, MBP, MDFI, MECP2, MEFV, MFAP4, MICAL1, MINDY2, MIP, MRGPRD, MRPL23, MTHFD2L, MUC12, MUC17, MUC5AC, MYBBP1A, MYEOV, MYLK3, MYRF, NASP, NCAPD3, NCS1, NDST3, NENF, NEUROD1, NEUROD2, NLRP1, NME3, NOX1, NPBWR2, NPHS2, NPTX1, NPVF, NRBP2, NRG2, NRG3, NRXN2, NTNG1, NUDT12, NUP210, OCA2, OGDHL, OPALIN, OPRPN, OR11A1, OR13J1, OR1G1, OR2C1, OR2Z1, OR51E2, OR51L1, OR5D18, OR5T2, OR6C4, OR6K6, OR7A5, OR7C2, OR7G3, OR8D1, OTX1, OVOL1, OXTR, P2RY12, P2RY13, P2RY2, PACSIN2, PALD1, PAQR5, PAX2, PBX2, PCDH10, PDCD1, PDE10A, PDE4B, PDE6C, PDIK1L, PDP2, PFDN6, PFKFB1, PGAP3, PGLYRP4, PGM3, PGPEP1, PHKG1, PHOSPHO1, PIGQ, PIM1, PIP, PIPOX, PKP3, PLA2G2D, PLA2G4F, PLD5, PLPPR3, PLXND1, PNMA3, POGLUT2, POLR1A, PPEF2, PPFIA3, PPFIA4, PPP1R14D, PRDM11, PRKAB2, PRKN, PRRC2A, PRSS22, PRSS57, PSD4, PTAFR, PWP1, PYCR3, RAB37, RADIL, RARG, RASL10B, RASL11A, RASL12, RAVER1, RBP4, RBSN, RECK, RECQL, RGSL1, RHPN2, RIMS3, RNASE3, RNF32, RNPEPL1, RPGRIP1, RPLP0, RPRD2, RTP4, RUSF1, S100A12, S1PR4, SAFB, SBNO2, SCML2, SCTR, SDC1, SEC23B, SEL1L3, SELPLG, SENP1, SEPHS1, SERPINA9, SERPINB13, SETD1A, SEZ6, SFRP5, SHC2, SHD, SHISA4, SIGLEC11, SIK3, SKAP2, SKI, SLAMF6, SLAMF7, SLC16A13, SLC16A6, SLC17A2, SLC17A3, SLC17A4, SLC22A6, SLC22A8, SLC25A25, SLC27A5, SLC29A2, SLC2A4, SLC35F6, SLC36A1, SLC38A3, SLC46A1, SLC4A2, SLC4A3, SLC52A3, SLC5A5, SLC68A1, SLC6A17, SLC6A2, SLC6A7, SLC6A9, SLC7A3, SLC9A7, SLITRK5, SMAD7, SOCS6, SOX15, SPIDR, SPINK6, SPRR1A, SPTLC3, SSC5D, ST6GAL2, ST8SIA1, STAR, STBD1, STRA6, TAAR5, TAF8, TBC1D13, TBC1D17, TBC1D22B, TBC1D30, TBKBP1, TBXAS1, TCIRG1, TCL1B, TCN1, TCN2, TFCP2L1, THRSP, TIMP4, TIPE2, TLN2, TMC8, TMEM115, TMEM38A, TMEM63A, TNFRSF10D, TNFRSF11B, TNFRSF1A, TNN, TNRC6C, TOE1, TPSG1, TRA2A, TRAFD1, TRIM5, TRIM65, TRPC4, TRPM4, TSPEAR, TTYH1, UBOX5, UCP1, UCP3, UGT2A3, UNC93A, UPF3B, UPK2, USF1, USP21, USP8, USPL1, VDAC1, VRK2, VSTM4, VWA5B2, WDR7, WNT5A, XDH, XRN2, ZBED2, ZBTB7C, ZDHHC11, ZDHHC9, ZHX2, ZNF267, ZNF276, ZNF623, ZNF800

Column: 13578_2023_1034_MOESM16_ESM.xlsx-Blue-TSSK2
Caption: file 8: Figure S6C and genes in each module are shown in Additional file **16**  Additional file 16: Table S2. Gene lists of all modules identified by WGCNA
Genes (1410): ABCB1, ABCB11, ABCC2, ABHD14B, ABHD2, ABHD8, ACAD10, ACE, ACOT13, ACP1, ACP3, ACP5, ACRV1, ACSM1, ACTL7A, ACTR2, ACTR3, ACTRT3, ADAM19, ADAM2, ADAM21, ADAMTSL4, ADAP2, ADARB2, ADCY10, ADCY7, ADD2, ADD3, ADGRB3, ADGRE1, ADGRF5, ADH1B, ADO, ADORA2B, ADRM1, ADSS1, ADSS2, AFF1, AGFG1, AGO3, AGR2, AGT, AHI1, AIMP2, AK8, AKAP1, AKAP19, AKAP3, AKAP4, AKR1D1, AKTIP, ALDOC, ALK, ALLC, ALOX15, ALPK2, ALYREF, AMN, AMPH, AMZ2, ANK2, ANKAR, ANKEF1, ANKMY1, ANKRD13A, ANKRD30A, ANKRD33B, ANXA10, AP3B2, AP3M2, APPBP2, ARFGEF2, ARFGEF3, ARFIP1, ARHGAP11A, ARHGAP26, ARHGAP35, ARHGAP9, ARHGEF15, ARHGEF26, ARHGEF28, ARIH1, ARL11, ARL2BP, ARL5A, ARMC2, ARMCX6, ARR3, ART5, ASAH1, ASAP2, ASNS, ASRGL1, ASXL3, ATE1, ATF2, ATF7IP, ATG2B, ATG7, ATL1, ATL3, ATOH1, ATP10A, ATP1A3, ATP1A4, ATP2B4, ATP5IF1, ATP8B4, ATPAF2, ATXN1, AURKA, AVIL, B3GNT4, B4GALT2, B9D2, BAG6, BAZ1A, BBS9, BCL10, BCL2L14, BDNF, BEAN1, BICDL1, BIK, BLZF1, BMI1, BMP2K, BMX, BOLL, BORA, BPIFA2, BRAF, BRCA1, BRDT, BRINP2, BRIP1, BTBD10, BTG4, BUB1, C10orf88, C11orf71, C12orf57, C16orf46, C1QA, C1orf105, C1orf21, C1orf35, C20orf141, C21orf91, C22orf31, C3orf18, C4BPB, C7, C8G, CA9, CAB39L, CABS1, CACHD1, CACNA1H, CALB1, CALCR, CALR3, CAMTA2, CAPN3, CAPSL, CAPZA3, CARD11, CARF, CARHSP1, CARM1, CAST, CATSPERG, CATSPERQ, CAV2, CAVIN3, CBLL1, CBLN1, CCDC121, CCDC126, CCDC136, CCDC15, CCDC186, CCDC7, CCDC87, CCDC88C, CCHCR1, CCIN, CCL1, CCL13, CCL20, CCL25, CCL8, CCNA1, CCNA2, CCNB2, CCNE1, CCNE2, CCNP, CCT6B, CD14, CD177, CD2, CD200, CD248, CD37, CD55, CDC14A, CDC40, CDC42BPB, CDC45, CDCP1, CDH13, CDH18, CDK1, CDKAL1, CDKL1, CDKL2, CDKL5, CDKN1B, CDKN2C, CELF4, CENPF, CENPK, CEP19, CEP41, CEP43, CEP55, CEP70, CEP85, CEP85L, CES5A, CETN1, CETN3, CFAP300, CFAP43, CFAP45, CFAP69, CFAP91, CFH, CFI, CHAC1, CHKA, CHN1, CHN2, CHRAC1, CHRM3, CHRNB4, CHST11, CHST6, CIZ1, CKAP4, CLEC2L, CLEC4M, CLGN, CLHC1, CLIP1, CLIP4, CLK4, CLOCK, CLPB, CLXN, CMTR2, CMYA5, CNGA3, CNKSR3, CNNM3, CNTN1, CNTN2, CNTNAP2, COL11A1, COL11A2, COL12A1, COL27A1, COL2A1, COPS7B, COQ7, COX6B2, CPA6, CPD, CPEB1, CPN2, CPS1, CPSF3, CRACD, CREB3L2, CRIM1, CRISP2, CRK, CRKL, CRLF3, CRY1, CRYZL1, CSDE1, CSE1L, CSMD1, CSNK1A1L, CSNK1G2, CST8, CTDP1, CTNNA3, CTNND1, CTSC, CTSZ, CUTC, CWF19L1, CXCL10, CXCL8, CXXC5, CYB5R4, CYLC1, CYLC2, CYP26A1, CYP2J2, CYP4F11, CYP4F12, CYTH3, DAZL, DBF4, DCAF10, DCAF5, DCC, DDAH1, DDHD1, DDHD2, DDO, DDX25, DDX39A, DDX4, DEF6, DENND1A, DENND1B, DEPDC1B, DEPDC7, DHRS9, DHX30, DHX57, DIAPH3, DICER1, DLGAP5, DNAAF11, DNAH17, DNAH3, DNAH8, DNAI7, DNAJC10, DNAJC4, DNAJC5B, DNAL4, DNALI1, DNASE1, DNMT3B, DNTT, DOK1, DOLPP1, DOP1B, DPYSL5, DR1, DRAM1, DRAP1, DRC2, DRG1, DUSP10, DUSP18, DYM, DYNC2H1, DYNC2I1, DYSF, DZANK1, DZIP1, DZIP3, EAF1, ECRG4, EDIL3, EFCAB12, EFHC1, EGFL7, EGR4, EHD1, EIF4E, EIF5A2, ELAVL1, ELAVL2, ELF2, ELK1, ELL, ELL3, ELMO3, ELOA, EMP3, EPB41L5, EPM2A, EPS8, EPSTI1, ERCC4, ERICH4, ERO1B, ESF1, ESPL1, ETAA1, ETFRF1, EXO1, EXOC2, EXOC4, EXOSC9, EXTL3, EYA3, FAIM2, FAM111A, FAM13C, FAM156A, FAM171A1, FAM186B, FAM20B, FAM216A, FAM220A, FAM222B, FAM78A, FAR1, FARS2, FASN, FBN2, FBP1, FBRS, FBXO25, FBXO6, FCAMR, FCGR1A, FERMT1, FGFBP2, FGFR3, FGL1, FGR, FHL5, FKBP6, FLVCR1, FLVCR2, FMO1, FNDC11, FNDC4, FNDC8, FOXC1, FOXJ2, FRAT2, FRMPD2, FRRS1L, FRZB, FSCB, FSCN3, FSTL1, FTSJ1, FUT7, FUZ, FXR1, FXYD4, G3BP1, G3BP2, G6PC2, G6PD, GABRP, GAK, GALR1, GALR3, GAR1, GATA3, GATA6, GBA2, GBX1, GCC1, GDF15, GDF9, GDPD1, GFRA2, GGPS1, GID4, GIGYF2, GINS1, GJB6, GJC1, GK2, GKAP1, GLE1, GLI2, GLTP, GMCL1, GMPR, GMPS, GNA14, GNAL, GNAT1, GNG12, GNG2, GOLGA8A, GOLGA8S, GP2, GPATCH2, GPBAR1, GPIHBP1, GPM6A, GPR146, GPR15LG, GPR162, GPR18, GPR52, GPR65, GPR84, GPSM2, GPX4, GPX5, GRAMD1C, GRAP, GRHL3, GRID2, GRK4, GRM4, GSAP, GSDME, GSKIP, GSTCD, GSTM4, GSTM5, GSTO1, GTF2F1, GTPBP2, GUCA1A, GXYLT2, GYPC, GYS2, GZMA, H2AC11, H2BC4, H2BC8, H4C8, HACE1, HACL2, HAND2, HAS2, HAUS4, HBP1, HBZ, HDAC11, HDC, HDHD5, HECTD4, HERPUD2, HES6, HESX1, HEY2, HGFAC, HIF1A, HJURP, HK1, HK2, HLA-A, HLA-DPB1, HLA-DQA1, HLX, HMCES, HMCN1, HNMT, HNRNPA3, HNRNPL, HNRNPLL, HNRNPU, HOMER2, HOMEZ, HPGD, HPS1, HPS5, HS3ST2, HSD11B1, HSD3B2, HSF2, HSPA1L, HSPA2, HSPA4L, HSPB6, HSPB9, HSPH1, HTATIP2, HVCN1, HYAL3, HYCC1, HYDIN, HYLS1, IDE, IER2, IFFO1, IFI27, IFIT5, IFNB1, IFT172, IFT56, IFT57, IFT81, IFT88, IGF1, IGF2BP3, IGSF1, IGSF10, IL10RA, IL13RA2, IL16, IL18, IL21R, IL32, IL5, IL5RA, IL6ST, IL7, IL9R, ILRUN, INA, INAFM2, INPP4B, IPO4, IQCH, IQCN, ISL1, ITGB3BP, ITIH2, ITIH4, ITIH5, ITLN1, ITPKC, ITPR2, IZUMO4, JAK1, JHY, JPT2, JRKL, KANSL1L, KATNAL1, KBTBD2, KCNA5, KCND3, KCNH6, KCNMB3, KCTD12, KCTD17, KDM1A, KHDC1, KHDRBS3, KIAA0040, KIAA0586, KIF15, KIF18A, KIF21A, KIF23, KIF27, KIF2A, KIF3A, KIF9, KIZ, KLF9, KLHDC4, KLHL11, KLHL20, KLHL27, KLHL41, KLHL7, KLK13, KLK5, KNL1, KNSTRN, KPNA2, KPNA5, KRT14, KRT15, KRT85, KRT86, KRTAP4-12, KRTAP5-9, KYNU, L2HGDH, LACTB, LACTB2, LAIR1, LAMP3, LAPTM5, LARP1B, LATS1, LATS2, LAX1, LCN15, LDLR, LECT2, LGALS3BP, LGI1, LHX2, LMTK1, LNX1, LONRF2, LOXHD1, LRBA, LRCH4, LRIF1, LRRC23, LRRC27, LRRC28, LRRC36, LRRC37B, LRRC3B, LRRC4, LRRC49, LRRC4C, LRRC57, LRRCC1, LRRK2, LRRN2, LRTOMT, LY86, LYPLA1, LYRM7, MAB21L1, MACO1, MAGEA1, MAGEC1, MAGEC2, MAGED2, MAK, MAL2, MAN1A1, MANEA, MAP1S, MAP2K3, MAP2K6, MAP4K2, MAP6, MAPK8, MAPKBP1, MAPRE3, MAPT, MARCHF4, MARCHF9, MARCO, MATCAP2, MAU2, MB, MB21D2, MBTD1, MBTPS1, MC1R, MC4R, MCFD2, MCL1, MCM4, MCM8, MDN1, MEA1, MECOM, MED18, MED19, MED26, MEMO1, METTL22, MEX3B, MFSD6, MGAM, MGAT4C, MICB, MID2, MIIP, MLIP, MLKL, MLLT10, MLLT11, MLLT3, MMP7, MNAT1, MNS1, MOB3A, MOBP, MON1B, MORC1, MORC3, MORN3, MORN5, MOSPD3, MOV10L1, MOXD1, MPO, MR1, MRM3, MROH7, MRPL15, MRPL42, MRPS22, MS4A1, MS4A14, MS4A7, MSH4, MSMB, MSTN, MT1F, MT3, MTFR2, MTG2, MTMR1, MTNAP1, MTOR, MTRES1, MTRF1L, MTTP, MTUS2, MYG1, MYH3, MYNN, MYO15A, MYO1C, MYOM2, MYOZ2, N4BP1, NAALADL1, NACC2, NAF1, NAIP, NAP1L4, NBN, NCAPG, NCAPH, NECAB1, NECTIN3, NEK11, NELFE, NEMP1, NES, NFIB, NFKBIB, NFKBID, NFU1, NFYA, NID2, NKX2-8, NLK, NME8, NOC4L, NOD1, NOL4, NOS1, NOS3, NPAS1, NPAS2, NPM3, NR2C2, NRAS, NRDC, NRF1, NRIP3, NRN1, NSUN4, NT5C3B, NTRK1, NUDT21, NUF2, NUP155, NUP88, NUTM1, NXPE1, NXPH1, NYNRIN, ODAD4, ODF1, ODF2, ODF2L, OLAH, OLFM3, OLIG2, OLR1, OMD, OPN3, OR2F1, ORAI1, ORAI3, ORC2, OSBP2, OSBPL8, OSCP1, OXA1L, OXCT1, P2RX1, P2RY10, P4HA1, PAFAH1B2, PAGE1, PAK5, PALS2, PAN2, PAQR3, PARP11, PARP6, PARVA, PASK, PAX4, PAXIP1, PBK, PBXIP1, PC, PCBD1, PCBP3, PCDH17, PCDH8, PCGF2, PCGF5, PCID2, PCNA, PCSK4, PCYT1B, PDCL, PDE11A, PDE1C, PDE6A, PDHA2, PDK1, PDLIM3, PDXDC1, PDYN, PDZD8, PEX11A, PFKP, PGA5, PGAP2, PGM1, PGM2, PHACTR2, PHLDA1, PHLDB3, PHTF1, PI4KA, PIAS2, PICK1, PINK1, PIP5K1A, PKIB, PKP4, PLA2G12B, PLA2G1B, PLA2G2A, PLAAT4, PLAU, PLCG1, PLCZ1, PLD1, PLEK, PLEK2, PLEKHF2, PLEKHG4, PLEKHO2, PLEKHS1, PLK4, PLLP, PLOD2, PLPP6, PLSCR3, PLXNA1, PMAIP1, PMM1, POLH, POPDC1, POPDC3, POTEC, POU3F1, PPAT, PPEF1, PPM1B, PPM1D, PPP1CC, PPP1R2, PPP1R2C, PPP1R42, PPP1R7, PPP2R2C, PPP2R3B, PPP2R3C, PPP2R5E, PPP3CC, PPT2, PRADC1, PRAG1, PRDM12, PRDM5, PRKAR2A, PRKCZ, PRKG1, PRODH2, PROK2, PROSER1, PROX1, PRPF4, PRR29, PRR9, PRSS3, PRSS37, PRSS55, PRTG, PRTN3, PRUNE1, PSMA8, PSMB4, PSMD10, PSMF1, PTDSS2, PTEN, PTGES, PTK7, PTP4A1, PTPN20, PTPRJ, PTPRM, PTPRU, PURG, PYROXD1, PZP, QRICH2, RAB21, RAB33A, RAB38, RAB3IL1, RAB8B, RABEP1, RAD17, RAD21, RAD51D, RAMP1, RANBP17, RARRES2, RASSF5, RBMY1A1, RBPJL, RCN2, RCSD1, RDH10, REG3G, RELCH, RELN, REN, RETREG1, RETSAT, REXO5, RFC2, RFTN1, RFX4, RGPD1, RGS12, RGS17, RGS6, RHEX, RHOXF2, RIBC2, RIPOR2, RMDN2, RND2, RNF125, RNF183, RNF19A, RNF20, RNF216, RNF6, RNF8, RNPC3, ROCK1, RPGR, RPL26L1, RRM1, RSPH6A, RTN2, RUBCNL, RUNDC3A, S100A8, S1PR2, SCD5, SCGB3A1, SCGN, SCHIP1, SCIN, SCN3B, SEC16A, SEC16B, SEC23A, SEH1L, SELENOI, SERPINA3, SERPINB5, SERPINB9, SERPING1, SERPINI2, SETD3, SETD4, SFMBT1, SFT2D2, SGCA, SH3TC1, SHBG, SHMT1, SHROOM3, SI, SIAE, SIDT1, SIGLEC5, SINHCAF, SIRPG, SKAP1, SLC12A2, SLC12A5, SLC12A6, SLC15A4, SLC16A1, SLC16A7, SLC17A1, SLC1A4, SLC22A14, SLC22A16, SLC22A2, SLC25A10, SLC25A28, SLC25A31, SLC25A33, SLC25A51, SLC26A7, SLC26A8, SLC30A10, SLC34A2, SLC37A3, SLC38A6, SLC38A7, SLC39A13, SLC41A2, SLC4A11, SLC4A8, SLC50A1, SLC66A2, SLC67A1, SLC6A5, SLC71A1, SLC7A2, SLC7A7, SLCO1C1, SLIT3, SLN, SLTM, SMCP, SMIM2, SMPDL3A, SMURF1, SNAP23, SNCAIP, SNUPN, SNX14, SNX16, SNX9, SOCS7, SOFU1, SOHLH2, SORD, SOSTDC1, SOX13, SOX30, SOX5, SPA17, SPACA3, SPACA7, SPAG1, SPAG6, SPAG9, SPAM1, SPATA20, SPATA31A7, SPATA6L, SPATA7, SPATA9, SPMAP2, SPOCK3, SPRTN, SSTR1, SSX1, SSX3, STAG2, STARD10, STARD9, STK11, STK3, STK32B, STPG1, STRIP2, STX2, STYXL1, SULF1, SULT1C2, SUN1, SUPT20H, SWAP70, SYCP2, SYF2, SYK, SYN3, SYNDIG1L, TADA2A, TAF4, TAF5, TAFAZZIN, TALDO1, TAP1, TAPBP, TBC1D28, TBC1D31, TBCCD1, TBPL1, TBXA2R, TCEA3, TCP10L, TCP11, TDO2, TDP1, TDRD6, TDRD7, TDRD9, TDRKH, TEAD4, TEKT2, TENT5C, TES, TESMIN, TEX30, TFRC, TGFB2, TGFBR3, THAP10, THAP2, THOC3, THTPA, THUMPD3, TIPE1, TIPIN, TLR7, TLX2, TMC5, TMC7, TMEM106A, TMEM106B, TMEM131L, TMEM132C, TMEM140, TMEM144, TMEM150C, TMEM170A, TMEM179B, TMEM190, TMEM266, TMEM37, TMEM45A, TMEM54, TMEM60, TMEM63B, TMEM81, TMF1, TMPRSS15, TMPRSS7, TMTC4, TNFAIP2, TNFAIP6, TNFAIP8, TNFRSF12A, TNFRSF13B, TNFSF10, TNIP3, TNNI3, TNP2, TNRC6A, TOM1L1, TOP2A, TOP6BL, TP53TG5, TPGS2, TPP2, TRAF3, TRAF3IP3, TRAIP, TRAM1, TRAPPC6B, TREML2, TRERF1, TRIM17, TRIM36, TRIM37, TRIM48, TRIP13, TRPM1, TRPM7, TSGA10, TSGA13, TSKS, TSLP, TSNAXIP1, TSPAN6, TSPO, TSPOAP1, TSSK3, TTBK2, TTC12, TTC21A, TTC21B, TTC39A, TTF2, TTK, TTLL7, TUBA8, TUBB4A, TUBD1, TUBE1, TUBGCP3, TUBGCP4, TULP2, TULP3, TUT1, TXN2, TYMS, TYR, UBA6, UBE2B, UBE2J1, UCHL1, UCK2, UGCG, ULK4, UNC5D, UPF2, UPF3A, USP2, USP25, USP32, USP36, USP38, USP6NL, UTP18, VAV3, VOPP1, VPS13A, VPS26C, VPS35L, VTN, VWA5A, WARS1, WASHC3, WBP4, WDR1, WDR20, WDR35, WDR45B, WDR55, WDR62, WDR76, WDR82, WEE1, WHAMM, WHRN, WIPI2, WNT3, WSB2, XPO5, XPO7, XRCC2, YBX1, YIF1A, YPEL1, ZBBX, ZBTB35, ZBTB38, ZC2HC1C, ZC3H14, ZCCHC14, ZCWPW1, ZFHX4, ZFP41, ZFR2, ZG16B, ZMAT3, ZMIZ2, ZMYND10, ZMYND12, ZMYND15, ZNF12, ZNF124, ZNF2, ZNF217, ZNF222, ZNF224, ZNF239, ZNF281, ZNF285, ZNF319, ZNF35, ZNF507, ZNF555, ZNF563, ZNF565, ZNF567, ZNF569, ZNF596, ZNF599, ZNF611, ZNF682, ZNF688, ZNF689, ZNF790, ZNF8, ZNF805, ZNF821, ZPR1, ZSCAN2, ZSCAN29, ZSWIM1

Column: 13578_2023_1034_MOESM16_ESM.xlsx-Cyan-AMFR
Caption: file 8: Figure S6C and genes in each module are shown in Additional file **16**  Additional file 16: Table S2. Gene lists of all modules identified by WGCNA
Genes (178): AASDHPPT, ABHD13, ACSL4, ADAM9, ADGRL2, AKAP7, ALDH1A3, ANGPT2, AOAH, AP1AR, ARG2, ARHGAP6, ARRDC3, ATAD1, ATF5, ATP11B, ATP2B1, ATP5MJ, ATP5MK, ATP6V1C2, B3GNT2, B4GALT4, BAZ2A, BCHE, BLOC1S1, BZW1, C11orf24, CALML4, CAMSAP2, CARD8, CCDC102A, CCDC85B, CDC25A, CDH2, CFD, CLCC1, CLIC1, COL24A1, COL5A1, COLGALT1, COQ3, COX19, COXFA4, CPEB3, CWC22, DOCK4, DPF1, DPM3, DRC4, DUSP23, ECD, EDNRA, ENPP4, EXT2, FAM120B, GCFC2, GCLC, GID8, GMEB2, GNAI1, GNPTG, GOLGA5, GRK5, HCCS, HMGB1, HS2ST1, HSD17B11, IARS2, IER5, IL10RB, IL1R1, IMPA1, ISCA1, IVNS1ABP, KCNMB4, KDM1B, KLF10, LMO3, LPAR6, LPIN2, LRP11, LRPPRC, LY96, MAGEA9, MAGEL2, MAGOH, MAN2A1, MAPK1, MCF2, MCTS1, ME1, MEST, MID1IP1, MMP23B, MOB1B, MOB4, MRPL20, MRPL44, MTR, MYO5B, NAP1L1, NDUFB1, NEBL, NIPA2, NIT2, NKAIN4, NOL11, NPDC1, NPM1, NQO1, NT5E, NUDT8, NUDT9, NUFIP1, NUPR1, PBDC1, PCDHB10, PELI1, PHF1, PIGX, PLA1A, PLSCR4, POLE4, POLR2C, PPM1M, PRKAR2B, PRP4K, PRSS23, PUM3, RAI14, RASA1, RIC1, RPL17, RPS6KA3, S100A10, SCO1, SCOC, SCYL2, SEC22B, SECISBP2L, SLC26A11, SLC71A2, SMOC2, SORL1, SOX6, STEAP2, STIM2, TANC1, TATDN3, TCEAL1, TCEAL4, TCF19, TFB2M, THYN1, TMCC2, TMEM168, TMEM183A, TMX1, TOR4A, TPMT, TRIM8, TRIQK, TTC13, TXK, TXN, UBE2A, UBTD2, VGLL3, VMA22, VPS37B, WASHC4, WDHD1, WDR44, ZBED5, ZHX1, ZNF274, ZNF280D, ZNF684

Column: 13578_2023_1034_MOESM16_ESM.xlsx-Darkgrey-TACC1
Caption: file 8: Figure S6C and genes in each module are shown in Additional file **16**  Additional file 16: Table S2. Gene lists of all modules identified by WGCNA
Genes (539): AAMP, ABCA6, ABCA8, ABCA9, ABCB4, ABHD11, ABL1, ABLIM1, ACBD7, ACSS1, ACTG1, ACTR1A, ACVR1, ADA2, ADH1C, ADIPOR2, ADISSP, ADNP, AFG3L2, AFTPH, AGRN, AHCY, AHCYL1, AHNAK, AICDA, AIRIM, AK3, AKAP13, AKR1C2, AKR7A2, AKT1, ALDH1A1, ALKBH6, AMIGO2, ANAPC4, ANGPTL8, ANXA3, ANXA7, AP1S2, AP2B1, AP3B1, AP5Z1, APEH, APOA1, APOBEC3G, ARAF, ARHGAP22, ARMH4, ARPC1B, ARVCF, ASB13, ASB9, ASCC2, ASIC2, ASPNAT, ATP13A3, ATP5F1A, ATP6AP2, ATP6V0A2, ATRX, ATXN10, AUP1, BAHD1, BCL2L13, BEX4, BHLHE41, BIRC2, BIRC3, BIRC6, BNC2, BNIP3L, BST2, C1QC, C1R, C1S, C5orf22, C8orf33, CALCRL, CAMK1, CAPG, CAPN2, CAPN7, CARS1, CASP5, CCM2, CCNG1, CCNG2, CCS, CD302, CD34, CD81, CD83, CD99, CDIPT, CEP170B, CES2, CGN, CHML, CHRNB2, CLASP1, CLBA1, CLCA1, CLEC7A, CLP1, CLPTM1, CMBL, CNNM1, COL4A5, COLEC11, COMMD7, COQ5, CPA3, CPNE1, CRYAB, CSF1R, CSK, CSTF2, CTSD, CTSV, CXCL12, CXCR4, CYB561A3, CYP2R1, DAP, DCTN2, DCTPP1, DDX47, DENND4C, DEPDC5, DEXI, DGAT1, DHODH, DHTKD1, DKK4, DLD, DMPK, DNAJC13, DOCK6, DOHH, DPM2, DPYD, DROSHA, DSE, DUSP1, DUSP11, E2F6, EDEM3, ELF1, ELMO2, ELMOD3, ELP1, EPHA4, EPHB6, EPHX3, EPM2AIP1, EPOR, ERC1, EWSR1, EXOSC5, EZH1, F13A1, F3, FAM162B, FAM53C, FAM91A1, FAT1, FBN1, FBXO17, FBXO28, FBXO4, FBXW4, FETUB, FFAR1, FGFRL1, FGL2, FKBPL, FLNA, FOLR2, FOXO3, G0S2, GADD45G, GALK2, GALNT18, GALNT2, GALNT7, GAPDH, GDF10, GDF2, GET3, GFM1, GFM2, GJA1, GMFB, GNA12, GNB2, GOT2, GPC1, GPC5, GPD1L, GPR37, GPS1, GPX3, GPX8, GRAMD2B, GRAPL, GRB14, GTF3C5, H1-10, HADHB, HECTD3, HEPH, HIBADH, HIPK1, HLA-DQB1, HM13, HMGCS1, HMGN1, HMGN5, HMGXB3, HMHB1, HMOX1, HNRNPH2, HOMER1, HR, HSPA12A, HSPA5, HYAL2, IBTK, IDH1, IFNGR2, ING4, ITGA6, ITGB7, ITPR1, ITPR3, ITPRID2, JAM2, JOSD1, KANK1, KANK2, KAZN, KCNH1, KCTD20, KCTD3, KDM3B, KEL, KIAA0319L, KIAA1210, KLHL18, KLHL2, KLHL21, KYAT3, L1TD1, LAMA4, LAMC3, LGMN, LGR4, LHFPL6, LIMS1, LITAF, LMAN2, LMBR1L, LOXL1, LRP8, LSMEM1, LTBP4, LTV1, LUC7L, LY6G5C, MAGEF1, MAN1B1, MAN2B1, MANSC1, MAP3K5, MAPK3, MBNL3, MCCC1, ME2, MED1, MERTK, MFAP1, MFSD2A, MIDEAS, MMP2, MMP20, MOSMO, MPPED2, MRPL18, MRTO4, MSMO1, MSN, MTAP, MTHFD1, MTMR4, MTPN, MUC13, MVK, MVP, MYO7A, MYOF, NAA15, NAGK, NAP1L3, NAPA, NAPEPLD, NARS1, NCK2, NCKAP1, NCOA6, NDFIP1, NEFH, NEGR1, NEK7, NELFB, NFATC2IP, NFIL3, NGRN, NHLRC3, NINJ1, NIPSNAP2, NKAP, NME6, NOTCH2, NRBP1, NRL, NUCB2, NUCKS1, NUCLEOLIN, NUMA1, NUP50, OAT, OIT3, OLFML3, OSBPL10, OSBPL11, OSBPL9, P3H3, PABIR2, PAFAH1B1, PCDHB9, PCYOX1, PDIA3, PDIA5, PDK2, PDXP, PEG3, PGK1, PGLYRP2, PHF6, PI15, PIDD1, PIK3R2, PLA2G3, PLCG2, PLD3, PLEKHA5, PLEKHB1, PLEKHB2, PLOD1, PLPBP, PLPP3, PLXNB1, PMP22, PMPCA, POGK, POLR1F, PON1, PPIE, PPY, PRICKLE3, PRKAG1, PRKCD, PRMT1, PROK1, PRPF8, PRPS2, PRXL2A, PSAP, PSAT1, PSD3, PSG6, PSMB8, PSMD9, PSME3, PTGES2, PTPN7, PTPRC, PTPRE, PVALB, PYCR2, PYGM, QKI, QTRT2, RAB29, RAC1, RBM3, RBM5, RBMX, RDX, REEP6, REG1A, REXO1, RFC5, RFNG, RHBDD2, RHOB, RHOD, RNF145, RNF34, RORC, RPL3, RPN1, RRBP1, SASH1, SATB1, SBF2, SCYL1, SEC31A, SELENOT, SENP7, SEPTIN6, SERINC1, SETBP1, SFXN3, SGCE, SGPP1, SGTB, SH3BP5L, SH3PXD2B, SKIC3, SLAMF9, SLC24A2, SLC25A1, SLC30A9, SLC39A14, SLC4A7, SLC52A2, SLC6A8, SMAD4, SMARCA1, SMARCA2, SMS, SNAP25, SOAT1, SOWAHC, SPINK5, SPNS1, SPOP, SPOUT1, SPRED2, SQOR, SSBP3, ST3GAL1, ST3GAL4, STAT3, STK10, STK11IP, STX10, STX16, SUCLG1, SUCLG2, SUMF1, SYNE2, SYT5, TAF11, TAF15, TARS2, TAX1BP3, TBC1D8B, TCEAL9, TCEANC2, TCF4, TCF7L1, TENT4A, TFEB, TIMM44, TJP1, TM4SF1, TMBIM6, TMCC3, TMED8, TMED9, TMEM120A, TMEM123, TMEM135, TMEM14B, TMEM218, TMEM62, TMEM94, TMUB1, TNFRSF10B, TNS3, TP53BP2, TPCN1, TRAP1, TRUB2, TSHZ1, TUFT1, TXNDC12, TXNDC9, TXNRD3, UBE2Z, UBE3B, UBE4A, UBTD1, USP13, VASN, VCL, VGF, VGLL4, VPS35, VPS72, WDR41, XAF1, YES1, YWHAB, ZBED3, ZBTB20, ZBTB45, ZCCHC17, ZFAND3, ZFP90, ZGPAT, ZKSCAN1, ZNF133, ZNF138, ZNF14, ZNF181, ZNF223, ZNF266, ZNF324, ZNF430, ZNF503, ZNF513, ZNF514, ZNF518B, ZNF629, ZNF677, ZNF740

Column: 13578_2023_1034_MOESM16_ESM.xlsx-Darkred-SHARPIN
Caption: file 8: Figure S6C and genes in each module are shown in Additional file **16**  Additional file 16: Table S2. Gene lists of all modules identified by WGCNA
Genes (140): ABHD16A, ACIN1, ALDH1A2, ARF6, ARMC6, ASXL2, ATG9A, AXIN1, AZIN1, BCKDHA, BLTP1, BUD13, C1orf216, CDK5RAP2, CHIC2, CIB2, CNNM4, COL5A2, COPS5, CSTF1, CSTPP1, CUL1, DCAF15, DEDD2, DENND1C, DESI1, DHRS7B, DNAJB6, DNMT1, DONSON, DUS2, DUSP15, DUSP22, DUSP6, EIF4A3, EXOC3, FBXO16, FBXW2, FBXW9, FYTTD1, GASK1B, GDPD5, GPAT2, GRINA, GUSB, HACL1, HOXC9, ISOC2, KANSL3, KIF22, KLHDC10, KRCC1, LPGAT1, LSM4, MARCHF8, MCHR1, MCM6, METTL21A, MFN2, MPDZ, MRTFB, MSRB1, MTPAP, MTX1, MYOZ1, NOSIP, NPRL3, NTMT1, NTN4, NUP214, ORC3, OTULIN, P4HB, PAF1, PARP12, PENK, PLA2G6, PLG, PLIN3, POLR2E, PPP1R12C, PPP4C, PPP6R1, PTGR2, PTPA, PURB, RAB3GAP2, RAD23A, RASSF1, RBBP4, RMC1, RNF114, RNF126, RNF4, RNF44, RNPEP, RXYLT1, SAE1, SAMD8, SBF1, SCAF4, SEC24C, SEMA3A, SGSM3, SLC25A19, SLC7A6OS, SLMAP, SMARCB1, SP140L, SPINT2, STAM2, STIP1, STK25, STK36, STK38, STRADA, SUGP1, SUGP2, SUZ12, TAF1B, TEX264, TMEM117, TOB1, TPR, TPX2, TRAF7, TTI2, TTLL1, UBA3, UBE2J2, UBL7, USP30, USP5, XPO4, XRCC1, ZBTB5, ZC3HC1, ZER1, ZNF174, ZNF576

Column: 13578_2023_1034_MOESM16_ESM.xlsx-Green-TTTY11
Caption: file 8: Figure S6C and genes in each module are shown in Additional file **16**  Additional file 16: Table S2. Gene lists of all modules identified by WGCNA
Genes (346): ABCC6, ADAM17, ADAM28, ADAMTS12, ADCYAP1R1, ADGRA3, AEN, AGBL4, ALDH1L1, ALG12, ALPP, ALX3, AMELX, AMELY, AMT, ANGPTL7, ANK3, ANKRD13B, APAF1, ARC, ARHGAP45, ARHGEF16, ARMC1, ASB4, ATP6V1H, AVPR1B, BAHCC1, BBOX1, BBS10, BBS2, BCAT2, BOP1, BRME1, BTN1A1, C1orf115, C21orf58, CA4, CACFD1, CAMSAP1, CAND2, CASS4, CAVIN1, CBLIF, CBX4, CCN3, CCNK, CD38, CDC16, CDSN, CEL, CELF5, CEP350, CFAP298, CHD6, CHDH, CHRNB1, CHRNG, CHST1, CIITA, CITED2, CLK3, CLN6, CNBP, CNTN6, COL8A1, CRB3, CSMD3, CSN3, CST5, CTRB1, CXCL13, CXCL3, CYP2F1, CYSLTR1, CYTH4, DAB2, DDIT4, DDX5, DHH, DHRSX, DLX6, DNAJB11, DNM2, DRD3, DRD4, DRICH1, DSCC1, EDDM3B, EFR3B, EGLN3, EPS15, ERBIN, FABP6, FAM135B, FAM193B, FBXL8, FEM1A, FGF18, FKRP, FOLR1, FRMD4A, FSHR, GABRG1, GAREM2, GCNT1, GCNT4, GFI1B, GJA4, GLT8D2, GNB3, GPAT3, GPR101, GPR161, GPR3, GRIPAP1, GRPEL2, GRPR, GUCA1C, H2BC7, HAL, HAO2, HCRTR2, HDLBP, HGF, HLCS, HOXA1, HOXB1, HPS6, HRG, HRH1, HROB, HS3ST4, IFITM5, IGDCC3, IL24, IL27RA, IL36R, INCENP, ING3, INPP5F, IRAK2, IRF2, ITGAX, JPH2, KCNH2, KCNJ2, KCNK6, KCNQ4, KCNV1, KDM3A, KLHL14, KLKB1, KMT2B, KMT2D, KRT38, KRT9, L3MBTL2, LCE3D, LDB2, LEFTY2, LIMS2, LINS1, LY6D, LY6G6C, MAB21L4, MAP2K2, MAP3K14, MASP1, MBNL1, MELTF, METRN, MFAP3L, MFAP5, MGRN1, MIDN, MIOX, MMP3, MN1, MOB3B, MS4A8, MX1, MXD3, MYB, NAA11, NACAD, NALF2, NAV2, NAV3, NDST1, NEIL3, NFRKB, NGB, NGFR, NIN, NKAIN1, NKX2-1, NME4, NOTCH4, NOX5, NPR1, NR1I3, NR4A2, NR4A3, NSD3, NTN1, NTNG2, NTPCR, NTRK2, NUDT6, OGFOD2, OMP, OR10C1, OR10G3, OR11L1, OR1L1, OR2W1, OR52L1, OR5V1, OR6M1, OR8B4, ORAI2, OSM, OTOF, OXGR1, P2RY1, PALM, PARG, PCDH18, PDE6G, PDE6H, PDZD4, PDZD7, PDZRN3, PEX14, PEX6, PHF19, PIGN, PIGZ, PIK3R5, PIMREG, PKN2, PLAAT2, PLAGL1, PLAGL2, PLCD3, PLCXD2, PNKD, PNLIPRP1, PNMT, POLR2A, POLR3D, POU2F2, PPM1F, PPP1R13B, PRKCSH, PRKG2, PRL, PRRG3, PTH2R, PTHLH, PTPN21, PTPRO, PUS1, R3HDM2, RAD51B, RBM43, RBP2, RCC2, REV1, RGMB, RIOK3, RIPOR1, RIPPLY3, RNF122, ROBO3, RRP1B, S100G, S1PR5, SALL2, SDS, SELENBP1, SEMA3B, SERPINA12, SEZ6L2, SFTPB, SFXN4, SH2D2A, SHANK2, SLAMF8, SLC10A1, SLC27A4, SLC28A3, SLC2A11, SLC35E1, SLC52A1, SLX4, SMR3A, SPN, STK35, STOX2, STS, STX1B, SUSD2, SYDE1, TAAR2, TAF2, TAF4B, TAF6, TAS2R16, TAS2R4, TFF3, TGM4, THPO, TLR4, TM4SF20, TMEM40, TP53I13, TSPAN11, TTLL2, TULP1, ULBP3, UNC5C, UTS2R, VILL, VKORC1L1, VSIG2, VSTM2L, VWA7, WNK4, WNT2, WNT4, WNT6, XCR1, YOD1, ZC4H2, ZFP69B, ZFTRAF1, ZFYVE19, ZNF146, ZNF157, ZNF34, ZNF391, ZNF43, ZNF766, ZNF771, ZZEF1

Column: 13578_2023_1034_MOESM16_ESM.xlsx-Grey-GSTT1
Caption: file 8: Figure S6C and genes in each module are shown in Additional file **16**  Additional file 16: Table S2. Gene lists of all modules identified by WGCNA
Genes (6): ANXA13, CLCA4, LYRM2, PGR, ST8SIA5, TMEM222

Column: 13578_2023_1034_MOESM16_ESM.xlsx-Lightyellow-MUC16
Caption: file 8: Figure S6C and genes in each module are shown in Additional file **16**  Additional file 16: Table S2. Gene lists of all modules identified by WGCNA
Genes (68): ABHD3, ADM5, AKAP8L, ALAS2, ANO3, AQP9, BPIFB2, BUD23, CASQ2, CCL21, CLCNKA, CMKLR1, CRISP3, CUX2, DENND11, DIPK2B, FAU, FMNL1, FRMPD1, GAD1, GFRA4, GINS4, GRIP1, HCRTR1, IK, JPT1, KCNK2, LVRN, MAPK14, MAS1, NEUROD6, NEUROG3, NIBAN2, OPRL1, OR51D1, OR8A1, ORC1, PDRG1, POLR1C, PRNP, PROCR, PTPN22, RAB11FIP3, RNF39, RXRG, SCRN2, SHOX, SIX2, SLC12A3, SLC22A17, SLC27A6, SLC34A1, SLC6A13, SLC9A9, SLITRK3, SMAP2, TAS2R3, TESPA1, TIMMDC1, TPRA1, TRAF2, TREM1, TRIB3, TRIM46, TTC9, VENTX, ZBTB40, ZNF556

Column: 13578_2023_1034_MOESM16_ESM.xlsx-Magenta-TMSB15A
Caption: file 8: Figure S6C and genes in each module are shown in Additional file **16**  Additional file 16: Table S2. Gene lists of all modules identified by WGCNA
Genes (169): ABHD4, ACTR8, ACVR2A, AMDHD1, AMPD2, ANKRD2, ASPM, AVL9, AZU1, B4GAT1, BDKRB1, BID, BMP4, BRINP1, BRMS1L, C2CD5, C3AR1, C3orf52, CALCB, CC2D2A, CCDC177, CCL17, CD1D, CEBPZ, CENPA, CENPN, CEP72, CERS2, CHFR, CHPF, CHRDL2, CHRNA5, CLC, CLEC1B, COL6A1, CORO2A, CPN1, CREB3L1, CSDC2, CST6, CT55, DLG5, DMC1, DPP6, DUSP3, ELOVL4, EML4, ENDOV, ENO3, FANCD2, FOXA1, FOXF1, FXYD6, GABRB3, GAD2, GAL, GLDC, GLS2, GMPPA, GNB4, GNG4, GPC4, GPR180, GPRC5B, GRAMD1B, GRHL1, GYPE, H2BC5, HIVEP1, HSD17B12, INSM2, IQSEC3, KCND1, KCNJ16, KCNK1, KCNN2, KIAA1549, KIDINS220, KIF25, KLHDC8B, LEAP2, LONRF3, MAGEA12, MAGEA8, MAP7D2, MBOAT2, MCM10, MCM5, MCOLN3, MCUB, MRC1, NEDD4L, NELL2, NFYB, NHEJ1, NMU, NUMBL, OXT, P4HTM, PAPOLG, PARS2, PCGF6, PCLAF, PCP4L1, PDGFRA, PFKFB3, PHTF2, PIK3CB, PLCD1, PLPPR5, POLR3G, PRDM13, PRR7, PRRX2, PTGER2, PTPN5, RAB26, RALA, RASL10A, RBP7, RET, RFWD3, RGS20, RHOBTB2, RTKN2, S100PBP, SAGE1, SCN8A, SH3BP5, SHCBP1, SIX1, SLC16A8, SLC29A1, SLC30A3, SLC60A1, SLC7A10, SLC8A2, SLIT1, SPOCK1, SPOCK2, TAC3, TEX10, TGFBR2, TINCR, TK1, TLE6, TLN1, TMBIM1, TMOD2, TNFAIP3, TNFRSF1B, TNFRSF25, TP63, TUBGCP6, TWSG1, UGGT2, USP3, USP31, VAT1L, VCPIP1, WWC3, WWTR1, ZC3H4, ZCCHC10, ZDHHC24, ZGRF1, ZNF318, ZNF711, ZP2
